Gene lists read by software from the paper's tables and supplementary files (Rummagene). Names were converted to human gene symbols, whatever the organism studied; row order is not kept.

Genes (16): ALG3 ASPM BCKDK CACNG7 CARNMT1 CRADD CWF19L1 EI24 FXR1 LRP2 MBOAT7 PNKP SPTBN2 TET3 TUSC3 WDR62
Column: v1.xml-Table_1-Gene

Genes (22): ALG3 ASPM BCKDK CACNG7 CRADD CWF19L1 CYB5R3 EI24 FXR1 FYRD1 GAN GARNL3 GRAMD1B LRP2 MBOAT7 MLYCD PNKP SPTBN2 TET3 TRAPPC10 TUSC3 WDR62
Column: v1.xml-Table_4-Genea

Genes (5): CACNG7 EI24 GARNL3 GRAMD1B TET3
Column: v1.xml-Table_5-Novel_gene

Paper: PMC6201268
